Source: Rummagene, which extracts columns of genes from supplementary tables. Genes are given as human symbols even where the study used another organism, and not in the table's order.

Genes (22): CD4, CD86, CX3CR1, CCR4, ITGB3, CCR5, CD19, CD14, CD34, CD27, CCR6, IL3RA, CD68, NCAM1, PECAM1, CD38, PTPRC, IDO1, TBX21, IL7R, CCR7, CCR2
Column: fimmu-11-01481.nxml--Marker
Caption: Metal-labeled antibodies (**Table 1**)  Antibody cocktails for immunophenotyping PBMCs by mass cytometryCD45*CCR2CD183 (CXCR3)CD184 (CXCR4)CCR7IgDCD11cCD19CD56CD4CD8aCD20CD16CD25CD275 (ICOSL)CD45ROCD68CD31CD86CD123CCR6CX3CR1CD61CD34CD27CD45RACD3CD38CD14HLA-DRCCR5CD127CD11bCCR4IDO-1T-betFoxP3Ki67Arginase I

Paper: PMC7385079
